Paper: PMC5814734
Gene lists read by software from the paper's tables and supplementary files (Rummagene). Names were converted to human gene symbols, whatever the organism studied; row order is not kept.

Column: HUMU-39-187-s004.csv--NOTCH3
Caption: Supporting Information  Click here for additional data file
Genes (8): TREX1, GLA, CST3, FOXC1, HTRA1, COL4A2, COL4A1, APP

Column: HUMU-39-187-s005.csv--POLR3A
Caption: Supporting Information  Click here for additional data file
Genes (123): PHGDH, MRPS16, MLC1, PEX2, GALC, COL4A1, L2HGDH, PRF1, EARS2, ERCC6, TREX1, ERCC8, SAMHD1, PEX26, NDUFS2, RNASEH2C, ATP7B, GJA1, COX15, AARS2, ACOX1, SLC25A1, OCLN, POLR3B, TYROBP, EIF2B1, NOTCH3, OCRL, CYP27A1, RNASEH2A, HEPACAM, NPC2, SUMF1, SOX10, CYP7B1, NDUFV1, COQ2, TUBB4A, TYMP, ZFYVE26, DARS2, SLC16A2, RNASET2, SUCLA2, STXBP2, GBE1, HYCC1, GLA, PLP1, SPG21, SDHB, BCS1L, PEX12, SDHA, GFAP, DARS1, ATP7A, NDUFS1, SCO1, NPC1, PPT1, SCO2, GJC2, CSF1R, EIF2B4, NDUFS8, PEX6, DGUOK, ABCD1, COX10, ERCC3, SPART, ETFDH, EIF2B5, SDHAF1, FUCA1, RRM2B, ADAR, PEX10, NDUFS4, GFM1, NDUFS7, SURF1, CLCN2, BCAP31, SLC25A12, PEX1, SLC25A4, ARSA, STX11, ATPAF2, GLB1, HTRA1, HSD17B4, EIF2B2, HSPD1, UNC13D, COQ8A, D2HGDH, PEX3, ALDH3A2, POLG2, SLC17A5, LMNB1, SCP2, PSAT1, HEXA, CYP2U1, POLG, TACO1, SPG7, COQ9, AIMP1, TUFM, EIF2B3, SPAST, PSAP, GTF2H5, MPLKIP, SPG11, NDUFAF1, ASPA, FA2H
